Paper: PMC3470785 (part 17 of 18)
Gene lists read by software from the paper's tables and supplementary files (Rummagene). Names were converted to human gene symbols, whatever the organism studied; row order is not kept.

Column: NIHMS377161-supplement-3.pdf-581-CNP
Genes (37): ATF5, CEPT1, CPSF3, CTDSP1, DLEC1, EIF1, ELF3, ERBB2, FBRS, FOXC1, GART, GCNT3, GFRA1, GINS2, GJD4, HACD1, KCNAB1, KLK12, MCU, METTL25B, MRPL51, NDOR1, NOMO1, OVCA2, PER2, PHC2, RPL13, SARM1, SLPI, STARD3, TAAR6, TANK, TIGD5, TMEM121, TNFRSF4, UBL5, ZNF10

Column: NIHMS377161-supplement-3.pdf-582-PPP2R5A
Genes (40): ACAD8, AP4B1, ARHGDIA, ATG101, ATP1A3, BEX1, C1D, C6orf136, CACNB3, CCNB1, CPSF6, EIF2B2, FAM32A, FEM1C, HACL1, IL24, ITGB4, KIF14, LDLR, LHX5, MIDEAS, MYBBP1A, NAB2, PAGE1, PARD6G, PGAM1, PKD2, POU3F4, RNF113B, RPS16, RUNX3, SAXO6, SFRP2, SLC50A1, SOX12, TGDS, TGFB1I1, TNFAIP8, WHRN, ZC4H2

Column: NIHMS377161-supplement-3.pdf-583-RAB21
Genes (38): ATP5ME, CCNT2, CD101, CD320, CD46, CIB1, COPB1, DBN1, DEXI, ECHDC3, EIF4G2, FHL5, FKBP8, GABARAP, GPRC5C, GUCY1A2, KLC1, LMNB1, MBOAT7, MRPL40, MTMR1, POLR2J, PTGR1, RANBP6, RCOR2, RIPOR2, RPL18, SMPD2, SPAG9, SYT10, TAF1, TAFA4, TMEM87A, TNFRSF9, TRAF6, TSFM, TSSK1B, ZNF572

Column: NIHMS377161-supplement-3.pdf-584-SCG2
Genes (37): AP2B1, ATM, B4GALNT1, BDKRB2, BTNL8, CCDC12, CDH1, CELA2B, CGB5, CPEB4, DARS1, DDX50, EIF2AK2, EPN3, ETNK1, FBXO17, FGF20, FLOT1, HDHD3, LY75, MCC, MRPL36, NACC1, PEX1, PIGQ, PINK1, PMF1, PTGFR, RUNX3, SEMA3B, SLC2A7, SMCR8, SRXN1, TBL3, TDP1, UFL1, ZCCHC13

Column: NIHMS377161-supplement-3.pdf-585-FCGBP
Genes (36): ATF1, C1GALT1C1, CDC25A, CDV3, CERK, CFAP53, CPA2, CST3, FOXC2, GALC, GDPD5, GGNBP2, H2BC21, HNRNPL, LIG3, LRSAM1, LYNX1, MAS1L, MELTF, MROH7, NCOA4, OR5V1, PRKCZ, PRM1, PRPH, PSD3, PTPRO, RBP3, RNASEH2A, SANBR, SCAMP3, TAL2, TCIRG1, TPM2, TSACC, YIPF6

Column: NIHMS377161-supplement-3.pdf-586-PCDHAC2
Genes (38): APIP, BPIFA2, CDH22, CHAF1A, COX6A2, CTDSPL2, DCC, DYNLT5, E2F1, ECM2, EDRF1, EPHX2, ERCC4, FERMT3, GABRD, GNMT, GTF2A2, HK2, HTRA3, ITPR2, KIAA0930, LRP12, MADD, NLGN4X, PNLDC1, POLR3B, PSMB2, SAGE1, SMU1, SPG21, TIMP3, TYROBP, UBA3, VHL, WWTR1, YTHDF1, ZNF333, ZNF696

Column: NIHMS377161-supplement-3.pdf-587-ADRBK2
Genes (37): ACLY, ARL14, ATG10, CHODL, DCHS1, DEFB127, DLX5, EFNB1, FZD6, HES6, HSD3B7, HTR3A, HYPK, IARS2, IMPDH1, IQCC, KDM4D, KIAA0513, LYPD4, MRPS17, NPM1, P4HA2, PCGF1, PDE10A, PIP5K1B, RGS18, RTN1, SLC67A1, SNAPC2, SOCS2, SYNDIG1, TBC1D16, THRB, TMBIM6, TTC16, ZNF197, ZNF25

Column: NIHMS377161-supplement-3.pdf-588-NIPA1
Genes (35): ACKR5, AGO3, ATP2B1, B4GALNT4, BCOR, CAPSL, DNASE1, EIF5A, EYA4, FEV, FOXJ1, GGN, GRB10, HOXA4, HSPA6, ITGB2, KCTD20, MAPK13, MPRIP, NACA2, NEU2, NPM3, NPR2, NUP160, POU4F2, RWDD2A, SCAND1, SDHAF3, SLC16A13, SNX17, TBPL1, TNNC1, TRAF3, UTP14C, VMO1

Column: NIHMS377161-supplement-3.pdf-589-MAT2B
Genes (36): ABCD3, ABCG2, AIF1, ASB14, BTD, CDIPT, CDS1, CDX1, CYRIA, DLK2, DNASE1L2, DUSP3, EXOC8, FAM111A, FYCO1, GPD1, GSDMC, KDM8, KLHL20, MDH2, NOC4L, OTP, PCDH7, PLA2R1, PSMB6, REG3A, SERPINF1, STX3, TCF21, TEX261, TNFSF11, WBP4, WDR18, ZFAND1, ZNF322, ZNF623

Column: NIHMS377161-supplement-3.pdf-590-GABRG3
Genes (37): ARHGAP6, CHORDC1, CNNM2, CNR1, COX6C, DNAI2, EAPP, EFCC1, F7, FAM204A, FOXA3, GUCY2F, HYCC1, KRT10, MRGPRX1, NDUFA10, OR2C1, PFN2, PLS1, POLR3A, POLR3B, POPDC3, PRIM1, PRKCB, RBM7, RFC3, RHOBTB3, RIMBP2, RPLP1, SAMD4A, SCNM1, SLC35F6, SNRPD2, SNX14, SRSF1, TIPARP, TTC12

Column: NIHMS377161-supplement-3.pdf-591-CPA3
Genes (39): ADAM17, APC, APOB, ASH2L, CATSPERE, CCL23, CCN2, CSF1, CSNK2A2, DEFB1, EEF1B2, GPT2, GRB10, GRSF1, GSTT1, H2AZ2, IDH1, LCE1C, MYOD1, NIPSNAP3A, P2RX3, PAQR8, PLSCR4, PRELID3A, RAX2, RGS17, RNF217, RRP15, SDHB, SERF2, SIGLEC11, SLC39A11, SPACA9, SRPK2, STAT4, SYT8, WBP2, WDR35, ZBED2

Column: NIHMS377161-supplement-3.pdf-592-ZNF597
Genes (38): ABCG2, ACAT1, ANXA11, AQP6, ARL5A, ARL6IP5, BNC2, BTG2, CFAP107, COX7A1, CSNK1G2, CSRNP2, CTSG, DIABLO, GNAS, H4C1, HECA, KLHL25, KRT24, MTCP1, MYL2, NKTR, NRM, OFD1, OGDHL, PARL, PI4K2A, PLA2G5, PTAFR, RAB33A, RNF13, RSRC1, SQSTM1, TPMT, UBA52, UBL4B, USP5, YIPF2

Column: NIHMS377161-supplement-3.pdf-593-RCV1
Genes (32): ASPSCR1, BAG2, BBLN, C3orf22, C7, CALML5, CCDC63, CEP55, CLRN1, DLG3, DSE, EGR3, GABRA5, H2AC11, HCN4, HDAC3, IRAG1, LGR5, MRPL11, MTMR9, NPRL3, PAX1, PDCD4, PIK3C3, PLAC8, POF1B, PPIE, PREX1, SLC25A21, SNAPC2, STYK1, ZNF44

Column: NIHMS377161-supplement-3.pdf-594-C14orf173
Genes (40): AGR2, ATP2B3, BCL2, BLZF1, CCNL1, CDKL2, DGKZ, ECHDC3, EIF2B5, ENTPD4, FCGR2A, GALE, GOLGA1, HADHB, HECTD4, HLA-DMA, HPCA, KPNB1, KRTAP1-1, KRTAP8-1, LDHD, MRC2, OSER1, PARP12, PCDHB13, PDS5A, PEX11A, PKN3, PNPLA2, PRDX6, RALY, RBP5, SOX3, SSTR5, ST14, TP53INP1, TPPP, WAS, ZNF526, ZNF711

Column: NIHMS377161-supplement-3.pdf-595-TNFSF8
Genes (36): ATP5F1E, C9orf78, CACNG1, CD59, CIB2, CLIP1, CPVL, DENND3, DHX16, FHIP2B, FLT3, GDE1, GNGT2, H4C3, HDAC1, IGF2BP2, KLHDC4, KRT16, KRT84, LMAN1L, MED26, MIS12, NCOR1, P2RY13, POLR3A, PRG3, PUM3, RASSF5, RCC1, SLC16A9, SMARCA1, SPSB2, TWIST1, ZNF227, ZNFX1, ZNHIT3

Column: NIHMS377161-supplement-3.pdf-596-ABCC4
Genes (39): CADPS, CSH1, DISC1, DOCK4, EPOR, GGA1, GIPC2, HSFX1, KIF14, LAMTOR2, LPO, MAGEF1, MLH3, MMP17, MOGS, NKIRAS2, OR10H1, PBX1, PITX1, POM121, PTP4A1, PUSL1, RPS15A, SCFD1, SELPLG, SLC25A39, SLC2A5, SLC35G5, SMC4, SMUG1, SRPK3, SUMF2, TNS3, TPM3, VRK3, WNT5B, ZNF320, ZNF33B, ZNF346

Column: NIHMS377161-supplement-3.pdf-597-LOC144501
Genes (36): ADPRS, BMP4, BRMS1, CAV3, CCDC197, CHFR, F11, FOXO4, GABRA1, HLCS, HNF4G, IRAG1, KCNB1, KLK10, MUC1, NDUFB1, NR2F1, ORM1, PHETA1, PXDC1, RELB, RGS19, RIOK1, RP2, RTEL1, SERPINB4, SH2D3C, SLC67A1, SRARP, SSPN, SSR3, TRIB2, TTC9C, UBE2E3, UCKL1, VPS54

Column: NIHMS377161-supplement-3.pdf-598-ATAD1
Genes (39): ANKH, CCT8, CDK2AP1, CELF1, CISD1, DDT, DHRS4, F2RL1, FAM216A, FANCD2, GALNT5, GINS4, GLRX3, GNE, GPD2, HBS1L, IL9, KCNA5, KTN1, LPAR3, MARVELD1, MGMT, MIA2, NR0B2, OSBPL2, PARP2, PROM2, RAB21, RBP1, RPS6KB2, SELL, SNAI2, TAF6, THBD, TOMM40L, TOP1MT, TPR, TRIO, WDSUB1

Column: NIHMS377161-supplement-3.pdf-599-MLH1
Genes (38): AKTIP, BMX, CCL13, CCT2, CD3E, CDH26, DENND2D, EXT2, FICD, HAT1, HDAC6, HSPA2, INPP5F, JAM3, LPIN1, MACROH2A1, MTMR11, NEBL, NUP210, PENK, PLA2G2E, PROKR1, PRR11, PRX, PTMA, RAPGEF3, RPS9, SERPINA1, SERPINA7, SLC1A1, STEAP1, TAGLN, TC2N, TES, TMEM101, UBE2D1, ZFP41, ZIC2

Column: NIHMS377161-supplement-3.pdf-600-GATA4
Genes (37): ANGPT2, ANKRD26, AP2M1, CA11, CBX6, CD5, CHCHD5, CYP4F11, DUS2, EPHB6, ERBB2, ETV4, FAAP20, GMEB2, GPR22, GPR39, HCCS, HIP1, HSPB6, IGSF11, IRX3, JAG1, KIR3DL1, LMX1A, MRPS7, MTERF2, PLEKHH2, PRH1, PTPRE, RGR, RHCG, SPAG16, TCEAL3, THOC6, VAV3, VPS37B, ZNF232

Column: NIHMS377161-supplement-3.pdf-601-LSM12
Genes (40): ARHGEF4, C16orf46, CAPN12, CCM2L, CD276, CLCC1, COL9A2, CRABP1, CRY2, DNAJB12, DSG4, EVPL, FARSB, GRIP1, HLA-F, KCNJ3, KCNQ5, KDM8, LYZL2, MDP1, MUC1, NT5C2, PAIP2, PPP2CB, PUM1, RAB5B, S100A4, SERPINB2, SLC18B1, SLC25A4, SLC37A4, SLC49A3, SOX7, SSX2IP, TBP, TRAPPC8, TRMT10A, TTC22, UBP1, ZNF566

Column: NIHMS377161-supplement-3.pdf-602-NDUFS8
Genes (39): AQP11, BAP1, CDSN, CHST8, CLTB, DAPK1, DNAH8, EDNRB, ETNPPL, FAM177A1, FDXR, GNA12, GNA13, GNMT, HPN, ILK, MAP2K2, PAH, PCBP1, PHKB, PHOX2B, PKIB, PLCB4, PLXDC1, PON3, PPFIA2, PPP1R3B, PTGES2, RABIF, REST, SLC4A4, SLC7A9, SS18L1, ST8SIA1, STRADB, TRAPPC2, UBR2, UCHL1, ZNF471

Column: NIHMS377161-supplement-3.pdf-603-ATP12A
Genes (37): AGAP1, AGL, ATOSB, BDH1, BEX2, CAPN10, CARD9, CD70, CDH1, CTSG, DAB2IP, DDX11, DDX23, FBLN5, FHIT, FUCA1, GOSR1, GTF3A, H3C4, LENG1, LRRC34, MCM4, MYBPC1, MYEOV, OTOA, PLXND1, RELT, RGS9BP, SCRN2, SETD2, SH3KBP1, SSTR5, TIPRL, TRPC1, TSPYL2, WFDC6, ZZZ3

Column: NIHMS377161-supplement-3.pdf-604-COPS6
Genes (36): ACADVL, AKAP6, C1QTNF7, CLEC2A, COQ3, EGF, FANCA, GOLT1A, GSDME, IRF8, KLK12, LAMP1, MB, MED4, NME9, NTAN1, PABPC1, PCNP, PHF20L1, PRKN, PTH, RARS1, RGS7, RNF11, S1PR5, SACK1A, SEMA3B, SHANK1, SMARCC1, SNAPC4, SNU13, SV2B, TEKT2, TLNRD1, ZFAND3, ZNF114

Column: NIHMS377161-supplement-3.pdf-605-PPP1R16B
Genes (40): ALPK1, ARF6, C1QTNF1, CAMK1D, CCL11, CD300LG, CD3D, CDC42BPA, CNOT12, CSNK2B, CST4, DIRAS3, DMRTB1, GABBR1, GDI1, GOLM1, HOMER3, HSPA13, KIAA1143, KLHL26, ME1, MIOX, MSX1, PLCD1, PSMB5, RHD, RNASE2, RNF43, SCO2, SIAH2, SLC26A11, TF, TIGD1, TRAK1, TRAPPC10, WHR1, WNT16, WNT5B, ZEB1, ZNF562

Column: NIHMS377161-supplement-3.pdf-606-PSAP
Genes (37): ARSB, CDK2, CGB5, CYP51A1, DLK2, EBPL, EIF3G, ELOA2, ENG, ENOSF1, EPRS1, FBXW8, FES, FTH1, GNG13, HIPK2, LRRC74A, MPP3, NAP1L4, NEO1, PIGY, RBMXL2, RGCC, RGS5, RTN4IP1, S100A8, SLC12A7, SLC3A2, SNRPB2, SPEF1, SPRR1B, STAM2, STIL, TMPRSS2, UQCC1, WTAP, ZNF415

Column: NIHMS377161-supplement-3.pdf-607-C20orf29
Genes (37): AMPD3, ARHGEF16, BCL2A1, BCL2L14, C22orf31, CALD1, CAPN10, CYP17A1, DDX10, DNTT, EFNB2, EPHX1, FYCO1, GAS2L2, HHATL, JUN, KCNE4, KCNG1, KRT82, LAMB1, LRG1, LRRC57, MTERF2, OR10H2, PPIE, PPP1R15A, RAB11FIP5, RAB26, RB1, RND1, SDCBP2, SH3GL1, SHBG, SLC22A7, TDRD3, USP33, ZNF600

Column: NIHMS377161-supplement-3.pdf-608-PAK4
Genes (38): ADCK1, ARC, ARFIP2, BCAP31, CDCP1, CFH, ENKUR, FOXP1, FPR2, GABRA3, GBP6, GNAS, GPA33, GPAM, GPR141, KARS1, KCNK6, LATS1, MAPK14, OASL, OR7C1, PDE3A, PDGFB, PKP4, PLA2G12A, PPP1R12A, PTGDR, RAB4B, RAD50, RPS6KA4, RTN4RL2, SCHIP1, SNRPN, SPATA1, SSBP1, UTP23, ZNRD2, ZSCAN9

Column: NIHMS377161-supplement-3.pdf-609-KCNH8
Genes (37): ADIPOR1, AMT, ANLN, APOC4, ARHGEF11, ARPP19, AXIN1, BANK1, BIK, CELA2B, CERS3, CNTROB, COL6A1, DBH, DGAT1, DSEL, E2F8, ELP1, GLP1R, GSTM3, GSTP1, H2BC12L, HSD17B13, MRGBP, MYO18B, NCOA7, NOS3, PARK7, PDCD7, PGM1, QPRT, RB1, RGS8, TAX1BP3, TP53AIP1, UNC45B, WARS1

Column: NIHMS377161-supplement-3.pdf-610-FLJ44186
Genes (38): APPL1, ARX, BCL2, BRWD3, C7orf33, CCND1, CELF1, EIF3G, GNLY, GRIN2A, HOXA9, HTN3, HUNK, HYLS1, IPO13, MCFD2, MFSD1, MYRIP, NEDD8, NUDT3, PACS1, PAX8, PPHLN1, PTH2R, RAX2, RIPK4, SERTAD1, SLC26A2, SLC39A11, SPRY4, STON1, STX1B, TRAF2, TRIAP1, UBA1, VKORC1, WDR13, ZSCAN22

Column: NIHMS377161-supplement-3.pdf-611-SDC2
Genes (36): AP1S2, APLNR, ARHGAP19, ATP5PF, BMPR1B, CASP8, CFL2, CXCR5, DCAF12L1, FBN2, FXYD4, HM13, HMGB2, IVL, KCNG4, LCE2B, NFKB2, NIPAL1, NT5DC2, NUP188, OR10J1, PRDM5, PSMG1, PXMP4, RANGAP1, RASGEF1A, RPS26, RTN1, SORBS1, SUZ12, TEX13B, TSPO, UST, VTA1, WT1, ZBTB16

Column: NIHMS377161-supplement-3.pdf-612-RAPGEFL1
Genes (36): ACTN1, CAAP1, CD99L2, CDK7, CLDN20, CLPS, CWC27, DDX21, HPCAL1, HSCB, IRF4, KCNIP2, KLK8, KRT20, MBD6, MNDA, MRPL48, MRPS16, NUP43, OR2W1, PCNT, PFDN1, PIP4K2C, PSMB7, PTS, REV3L, RORC, RPL23A, RPL36, SLC16A1, SPAG11B, SPTLC3, TP73, UGDH, VPS39, WFDC11

Column: NIHMS377161-supplement-3.pdf-613-ACIN1
Genes (37): AADACL2, ACOT7, AHSG, ANKRD23, ARL6, ASB13, BCL2L2, CA1, DNAH9, ELOVL2, FEM1B, GAS1, GIMAP1, GRIA2, HAO1, HOXB4, IGDCC3, IL17B, IPO5, MIA, MTAP, NAV1, OXTR, PLK2, PSMC4, PTPRZ1, QKI, RCBTB2, RTKN2, SFRP5, SHH, SLC25A36, SSH1, TANGO2, TXNIP, UGGT2, VDAC1

Column: NIHMS377161-supplement-3.pdf-614-C7orf27
Genes (37): ACAP3, ACTL6A, ALDH5A1, BTN3A3, C1orf105, CDKN1C, CHRD, CLASRP, DEFB103A, DOCK5, DOHH, FNBP1, FSCN1, GATA4, GFPT1, GJA10, GPD1, KCNMB3, KIAA0232, LRPAP1, MORN5, NIBAN1, NLRP14, NR1I3, NT5DC1, PEX2, PSG2, PXDC1, RUNX3, SACS, SLC10A6, STAC3, TFAP2A, TLCD3A, TMEM171, TRIM54, ZNF250

Column: NIHMS377161-supplement-3.pdf-615-IQWD1
Genes (37): ACER1, BCLAF3, BFSP2, BIN1, CCDC38, CD40, CNKSR1, CRYBB3, CXCR6, ERI1, F5, FARP1, FCRL3, FZD2, GALT, GRM3, GSTO2, IRF2, KCNK13, KCNK18, NABP2, NEURL2, PAX6, PLOD2, POP7, RAD51AP1, RPP14, SAMD8, SH2D1A, SKIC8, SUGP2, TFAP2B, TIMM10B, TRPM4, VWA1, XRCC4, ZMYM3

Column: NIHMS377161-supplement-3.pdf-616-PTD008
Genes (37): AK3, ARHGAP22, ASTE1, BCO2, BRD7, CFAP206, COL1A2, CSNK1A1L, CTNND2, DCC, DMRTC1, EML2, ERC2, GNAS, GOLGA5, H2BC21, H6PD, HIPK2, MET, MIB1, MRPL18, OSTF1, PLEKHB1, PLEKHG6, PSME1, PTPN9, RTRAF, SNAP25, STN1, SURF2, TFRC, VPS4A, VSNL1, WWC3, XRN1, YWHAE, ZBED2

Column: NIHMS377161-supplement-3.pdf-617-ATP8A1
Genes (39): ADD3, AIFM1, C18orf21, CAMTA2, CLGN, COX16, CRYGD, DPH1, ELAVL3, ELMO3, GALNTL5, IL27, INS, IRGC, LSAMP, LYPD3, MARVELD1, MRPS14, NARS1, NIPAL1, NSRP1, OR51E2, PLAGL1, POGLUT1, POU6F1, PSAT1, PWP1, RAP2A, RNASE4, RRS1, SEC14L1, SFXN2, SH3GL1, SLC22A3, SPANXA1, SRPK1, TRIM65, USP11, VPS35

Column: NIHMS377161-supplement-3.pdf-618-CD14
Genes (39): ABR, ALDH5A1, ALX4, ARRDC1, B4GALT4, BTNL2, CA5B, CEP43, CNTNAP4, CTNS, DARS2, DCD, DLL1, DNHD1, DYNLT3, GTF2F1, HMCES, KRTAP20-1, LILRA1, MED18, MOCS1, MRPL20, MRPL24, PGM3, RBP7, RPS6KA5, SARAF, SEC23IP, SH3GL3, SIPA1, SLC23A1, SSX1, TAF1A, TERF1, TLX2, TOP3B, TYW2, VCL, ZNF653

Column: NIHMS377161-supplement-3.pdf-619-FBXO30
Genes (40): AMBP, B3GALT1, C2orf15, CCND2, CSTF3, CYP2A7, DCST2, FBXO32, GPR137, HBZ, HOXA3, HROB, IVNS1ABP, LAGE3, LRMDA, LRP10, MCF2L2, MMAA, OGG1, OTUD4, PACC1, PCDH9, PRDM2, PRRT1, RAB5A, RBM15, RFX6, RUFY1, RYK, S1PR5, SLC22A13, SLC27A2, TKFC, TRIOBP, TSSK4, UBE2L3, USP51, VPS13A, WBP1, ZIC3

Column: NIHMS377161-supplement-3.pdf-620-TIGD6
Genes (37): AARS1, ASB12, BRSK1, CLDND1, COX7B2, CRAMP1, CSDC2, CXCL6, CYP2R1, DVL2, ECEL1, EIF2AK2, ELAVL3, FLCN, FRMD4A, GBP7, GCSAM, GMPR, GUCY2D, H3C3, HEYL, IMP3, NR4A3, PICALM, PRDM2, PROC, PROCR, RFLNA, S100A14, SGTB, SLC35F3, SYT11, TBC1D10B, TEX35, TMF1, TSR1, ZNF426

Column: NIHMS377161-supplement-3.pdf-621-DLG7
Genes (38): ALDH1B1, CCT5, CEP350, CHM, CHST15, CIT, EIF4EBP1, ENTPD2, EPB41L2, GALT, HES1, ITSN2, KIF11, MANBA, MIGA1, MPG, MRPS10, NANS, NRL, NTF4, OLA1, PITPNB, PSG1, RAD23B, RBFOX2, RDH11, SAP18, SEZ6L, SLC30A1, SV2B, TAS2R38, THAP6, TMEM52B, TMOD1, TNK1, TUBGCP5, UBA2, WDR18

Column: NIHMS377161-supplement-3.pdf-622-FLJ23514
Genes (36): ABHD2, AGPAT2, CACNA1C, CD109, CFAP298, CFTR, CTAG1B, CTPS2, DEPDC4, DGKD, DHCR24, DUSP5, EIF3B, EIF3M, GINM1, GP1BA, MAD2L1, MAP4K3, MMP7, MRPL24, NFYB, NME5, NRN1, NSD3, PEG10, PER3, PLOD3, POP5, PSEN2, PTBP1, RXRB, SLC2A6, SMARCE1, SOSTDC1, TSEN54, VHL

Column: NIHMS377161-supplement-3.pdf-623-ABCC10
Genes (34): AAMP, ADAMTSL2, ARSA, AVP, BCR, BRD3, CSNK2A1, CTIF, DCDC1, DRG1, EDN1, EXO5, EXTL3, FAM131A, GSTA5, IL15, KPNA1, KRT34, LGI3, MRPL43, PANX1, PLCZ1, POU3F3, PRPF19, RPL18A, RPS19BP1, SMCR8, TBX10, TWF1, VEGFB, WFS1, WT1, ZNF460, ZNF688

Column: NIHMS377161-supplement-3.pdf-624-FGF2
Genes (33): ACOT2, ADD2, AK5, ANKRD39, C2CD2L, CKAP4, CLPTM1L, DCC, DDX18, EIF4G1, FAM174C, FDCSP, FOLR3, GOLGA2, HIPK3, IMPACT, JCHAIN, MRPL36, OR1A1, P4HA3, PBDC1, PLAAT4, PRMT1, PTPA, SMURF2, STK31, TBC1D1, TFAP2B, TMPRSS3, TNNI2, UBE2V2, ULBP1, ZFP69B

Column: NIHMS377161-supplement-3.pdf-625-B3GALT3
Genes (36): ACAP1, ADGRG1, ADORA3, AKAP14, ARL4D, ART5, CCL4, CCND3, DECR2, FLNC, KCNH7, LCTL, LHX4, LPAR5, MAGEC1, MBTD1, MSRB1, NAGLU, NDC1, NDST1, NTSR2, NUTF2, OAS1, RASL10A, RDH8, RPS27, RTL3, SNRPN, TAS2R19, TEX264, TMEM41A, TMTC2, VAMP5, WDR12, WIPI1, ZDHHC8

Column: NIHMS377161-supplement-3.pdf-626-GAPDHS
Genes (38): ACLY, ACRBP, APOA5, ASB4, BAZ2A, CITED2, CLDN7, DNAJC18, DUSP21, E2F8, EFEMP1, FAM3A, FERD3L, FHOD3, GAL3ST4, GDPD2, GRAP2, IL26, INPP5D, KBTBD4, KCNJ2, LTBP4, MAPKAPK3, MED18, MID1, PARG, RNF144A, SF3A3, SLC19A3, ST6GAL2, TC2N, TLX3, TMC5, UBA52, UTP18, WFDC5, ZFYVE1, ZNF485

Column: NIHMS377161-supplement-3.pdf-627-CD79B
Genes (38): AATF, BORCS7, C1orf174, CACNA1H, DUSP26, DUSP4, EEF1G, EFHD2, GABARAP, HLA-DRA, HTR1B, INA, INPP1, KITLG, LANCL3, MCM3AP, MYO18A, NAA10, PDZD2, PLEKHA5, PLEKHB2, POLR2L, PPP2R3C, PROZ, PTPN23, PYCR1, ROR2, SIRPD, SP3, ST6GALNAC4, STMN4, TMC4, TRA2B, TSSK2, TTPAL, UBXN4, VAMP1, ZDHHC3

Column: NIHMS377161-supplement-3.pdf-628-TLR6
Genes (37): ABCG5, ANKMY2, C14orf119, CFAP20, CXCL1, CYP4F12, DGKG, DKK3, EGR3, EXOSC4, FMO3, HSD11B1L, HSF2BP, HSPA2, HTR5A, IRS2, ITGA2B, LACTB, LTB4R, MED15, MED9, MID1IP1, MMUT, MPP1, MRM2, POFUT1, PRKAG2, RNF122, SERPINF2, SIRPB1, SPAG6, THUMPD3, TRAF5, TROAP, WFDC2, WT1, ZNF614

Column: NIHMS377161-supplement-3.pdf-629-ZNF696
Genes (33): ABI3, ABLIM3, AGGF1, AP1G2, CFHR5, COASY, DRD3, EBAG9, FBXO38, GASK1B, MRGBP, MRPS18A, MTPAP, NFIC, NTRK1, OR10H3, OSBPL5, PBXIP1, PDIK1L, PLEKHO2, PSG1, PTGER2, RASGRP2, RRAGA, RSPO3, SCUBE1, SEMA6C, SLBP, SUPT16H, TESK2, TULP1, UFD1, ZNF350

Column: NIHMS377161-supplement-3.pdf-630-DNAJA5
Genes (36): ADK, BCS1L, BRCC3, BTN2A2, CASP8AP2, CCDC51, CNOT11, CRELD2, CYP1B1, FNDC5, FXYD2, H2AC15, HAGH, HOXB2, IGFBP2, IL6R, ITGA9, MLPH, NLRP12, OPCML, OR5I1, PSMC4, RPL7A, RPS4X, SEC24D, SERPINA5, SNX17, SPRR3, STAT1, TBC1D8, TMEM106C, TP73, UGT2B17, UGT8, WEE1, ZFP82

Column: NIHMS377161-supplement-3.pdf-631-MYADML
Genes (36): AOPEP, AURKA, BACE2, BMS1, CA6, CDC73, DEDD, DMRT1, FAIM2, FSD1, FUT8, GIMAP2, GRB10, HOXB8, HOXC8, HTRA1, IHH, INHA, KDELR2, LEMD2, MSL3, PACC1, PARP9, PRKAR2A, RPGR, SACM1L, SETD7, SLC25A29, SPARC, STRBP, THBS3, TMBIM1, TMEM14A, TMEM255B, ZCCHC24, ZNF512

Column: NIHMS377161-supplement-3.pdf-632-SREBF2
Genes (36): AIF1L, BRD1, CFAP52, CST4, DNAH3, DPH2, DTWD1, EXOSC9, FBXO5, FOXF1, H3-4, IL22RA1, IPO8, ITPR2, KHDRBS3, KLF6, LAD1, MGMT, MS4A3, MYL6B, PCSK9, PDHX, PHYHIPL, POMP, RASD2, RPL15, SETD7, SH3KBP1, SLC25A37, SLITRK1, STK36, TAB1, TBC1D19, TLX3, TMEM92, UBXN8

Column: NIHMS377161-supplement-3.pdf-633-SESN2
Genes (36): ADH1C, ARMC12, ATP8B1, BBS4, C1QA, CBLN4, CDS2, CIAO2A, CORIN, ENPP7, FCRLB, GALNT18, GNAS, GNB1L, KLHDC2, MAN2C1, NUDT21, OPRK1, PLK1, PRDM4, RAB3A, RABGAP1L, RNF39, RPL38, SCN7A, SLC2A12, SNAPC3, SNRPN, SOCS1, TBC1D4, TIMP4, TRAM1, TYRP1, XAGE5, ZNF575, ZSCAN10

Column: NIHMS377161-supplement-3.pdf-634-GATA4
Genes (40): ACTC1, ALKAL1, APOBEC3G, CD38, CELF3, CHAF1B, COL5A1, EHD2, ELAPOR1, ENY2, FAM151A, FBXO21, FBXO28, GANC, GCM1, GPR42, HR, IDH3G, LPCAT3, LRRC3B, MACROD2, MCM7, METTL18, MTF2, NFIC, NKD2, PDZRN3, PFKFB4, PGAM2, PRPS1, PSTPIP1, RAB22A, RNF121, SCGB1D2, SCNN1G, SNF8, SNRPN, STARD13, TACR1, ZNF282

Column: NIHMS377161-supplement-3.pdf-635-SPRR2A
Genes (35): ARMC9, ATP10A, C1QTNF5, C6orf141, CASC3, CDK5RAP1, CELF3, CHAC1, CLEC7A, DCAF11, DEFB123, DUSP1, EGR1, EIF3I, ENSA, FABP2, FGF19, FLRT3, GPAT3, HOXA2, IL5, IMPDH1, ISLR2, ITIH3, LCT, LRIG2, MED6, MRPL21, MRPS26, PCGF1, POGK, SKP1, SLC71A1, VRK2, ZNF200

Column: NIHMS377161-supplement-3.pdf-636-PASK
Genes (40): ATF1, BMP2K, BPIFB3, CCDC191, CELF5, CFAP206, CYB5R4, DOK1, ERBB2, FUNDC2, FZD5, GGA3, GLUL, IL22RA2, IL2RA, KLF1, LCE3A, LRIG1, LRRC39, LTO1, MAP3K10, NLRP3, NOP56, P2RX3, PF4V1, PHYHIP, POLR2G, PPME1, RAD51AP1, RARB, RB1, SGCZ, SLC2A11, STX12, STX1B, TSLIG1, VILL, WNT8B, WRAP73, ZNF536

Column: NIHMS377161-supplement-3.pdf-637-ACAA2
Genes (35): ABRAXAS2, AIDA, ASB10, ATP6V0A2, BZW2, C1QTNF6, CHIA, CHRNA10, CNR2, DDO, ELAC2, FARS2, FCN2, GPR37, GPX5, GRB10, GZF1, HLTF, HOXC10, HTR3E, IFRD2, IL18BP, KCNA6, KCTD15, KLK15, LSP1, NTNG1, PFAS, PIGS, PLPPR4, PTPN18, RBSN, RPS12, ZBTB20, ZNF77

Column: NIHMS377161-supplement-3.pdf-638-CLCN3
Genes (39): ALDOB, APMAP, CDC50A, CDCP2, CSTPP1, CYC1, DPYSL5, EIF3F, EIF5A2, FAM120B, GPR63, GTF3C3, IDH3A, IGFBP2, JAZF1, LIN9, MGMT, MTO1, MYF5, NETO1, NFAT5, PKD2, PLN, POU6F2, PREX1, PRX, RAB18, RNASE2, SCNN1A, SHISA4, SLC6A3, SNRPD1, SORD, SPMIP4, TIRAP, TNFRSF1B, TP73, TSC22D1, ZNF581

Column: NIHMS377161-supplement-3.pdf-639-C2orf27
Genes (36): APOLD1, ARHGAP29, ATG12, BARX2, C20orf173, CIITA, CNTF, DCAF10, DPT, EHBP1, ELAVL4, ELK4, GBP7, IFI27L1, IFNG, ITGAX, KRTCAP2, LTA4H, MAB21L2, MED27, NLE1, NTRK3, OR3A1, PIERCE1, PLTP, PPIL1, SCML2, SCUBE1, SLC22A4, SLC35E4, SMARCAD1, SMOX, STAG2, TXN, UGT1A10, ZDHHC14

Column: NIHMS377161-supplement-3.pdf-640-C12orf58
Genes (38): ADAM23, AOPEP, ARHGAP12, BAGE, BIRC5, C16orf54, C1orf56, CMAS, CNKSR2, COL11A1, DES, DMAC2L, FBL, GCG, GNAI3, GPR6, GSX1, HSD17B14, IL11, IRGC, KBTBD3, LZTS2, M6PR, NFKBIZ, NLRP5, OTX1, OXT, PAN2, PBK, PCDHGB4, PCSK4, PDAP1, RHOQ, SAYSD1, SON, TUBB, UBE2L3, ZFAND1

Column: NIHMS377161-supplement-3.pdf-641-C21orf45
Genes (36): APCDD1, BTN3A2, CDK7, DNAJC6, EDA2R, EDAR, ESRRB, FSBP, GMNN, GNPDA2, GP5, GRIK2, HTR7, IL22, ITGB1BP1, ITM2C, LMAN1, MAP3K3, MORF4L2, NAA16, NEUROD6, NNT, PAQR9, PARVA, PTPN4, REM1, RPA3, SOCS1, SPMIP8, TAPBP, TMEM263, TMT1A, TSPAN1, TWIST1, UBE2U, VCP

Column: NIHMS377161-supplement-3.pdf-642-C16orf48
Genes (39): ALX4, APCS, ARRDC1, ATP6V0A4, BFSP1, CHI3L2, CNOT9, CPB1, DBT, DHRS7B, ESRP1, FAM110B, FEM1A, FURIN, FYTTD1, G3BP1, GSTO1, HSDL1, IFT122, JOSD1, MADD, MRPS18C, NKX6-1, PDX1, PIP4K2A, PPP1R2, RASSF1, RGS3, SH2D1B, SNX18, ST6GALNAC3, STXBP3, SUV39H2, TFAP2E, TICAM1, TMEM60, USP13, YAP1, ZNF646

Column: NIHMS377161-supplement-3.pdf-643-PPP2R2D
Genes (36): ABHD4, CORO6, CYP26C1, DACH1, DDB2, FAM151B, FBXL6, FLG, GAS6, GCNT2, HAUS4, HELZ, IL31RA, IMP4, KANK1, KLK1, MAGEA1, MEGF11, MRAP2, NDC80, NLGN4X, NPM2, OGT, PCK2, PSMF1, RAP1GDS1, RPUSD3, SFTPB, SH2D4B, SLC23A1, SLC2A9, SOWAHA, THUMPD1, TMEM176A, TXNDC17, USP26

Column: NIHMS377161-supplement-3.pdf-644-COMMD5
Genes (40): AK5, ARSB, BIK, DCUN1D3, EXOC3, FAS, FIBP, GBA2, GDPD4, GRM4, IFI27L1, KCNA7, KCNV2, KLF15, LCE3A, MEGF10, MKRN1, MOSPD3, NICN1, NUDT16, NUDT5, OSMR, PDE1A, PMS1, PPP1R12C, PPP3CA, PRLH, QRICH1, RAB23, RBM38, RDH10, RTCB, SSBP1, SYT8, TBX10, TIMM8A, TMEM86B, TRIM60, ZNF133, ZSCAN26

Column: NIHMS377161-supplement-3.pdf-645-ACTR1A
Genes (38): AIPL1, ALDH1A3, AMY1A, ASPN, ATP6V1E1, BAIAP3, BMP7, CCDC9, DMRT3, DPAGT1, GNA15, GPR132, HOXA7, HOXA9, HSD17B12, IRX2, KRTAP17-1, LAMC3, M6PR, PDS5B, PRSS16, PYCR3, QTGAL, RHOV, RPS11, SCN2B, SIX3, SLF2, SOS2, SYNGR3, TALDO1, TATDN1, TMEM184C, TMEM39A, USP21, ZC3H7A, ZNF662, ZNF664

Column: NIHMS377161-supplement-3.pdf-646-NFYA
Genes (37): ACTR3, AKAP5, ANGPT4, APBA1, BMP2, C1orf159, CCL15, CSAG3, CYBA, DZIP1L, FAM43B, GALK1, GPR137B, ICA1L, KLF6, KLK13, LRPPRC, MADCAM1, P2RY4, PCBP1, PCDHA13, PPP1R12B, PUDP, RNASEL, RNF2, RPE65, RPS6KL1, RTP3, SLC39A12, SOAT2, SPINT1, TNFRSF10A, TRUB1, ZACN, ZNF140, ZNG1B, ZSCAN25

Column: NIHMS377161-supplement-3.pdf-647-ISG20L1
Genes (37): ATF6, BTBD8, BUD23, CCDC22, CCNE1, CHMP1A, DHX33, DTNB, EI24, F10, GALNT10, GPR160, GSC2, GSX1, IFNL1, KCNA1, KRR1, KRT6C, KRTAP20-1, MCM7, MED15, MRPL49, MRTFA, NPDC1, NSUN4, PSMD6, SDHAF4, SLC26A7, SNCA, SORBS2, SPANXD, STAM, TAF1D, TBX21, VAV1, VPREB3, VSIG4

Column: NIHMS377161-supplement-3.pdf-648-CHFR
Genes (39): ADGRA3, AGER, APLNR, AQP3, ATF7IP, BACH1, BLOC1S2, BRAT1, CETN2, CNN3, COLEC11, EDA, FOXO1, GPI, HLA-DOA, IRF5, KCNE5, KCNJ5, KCTD2, KIAA1191, LRRC3, MED31, MSX1, NCAPH, NME7, PAX9, PIGT, PIP, PRKCG, RAD18, SCAP, SHD, SLC43A1, SNIP1, SP110, SPO11, SYNE1, TRPM4, UCN3

Column: NIHMS377161-supplement-3.pdf-649-PTPN3
Genes (37): AIRIM, AREL1, ASGR2, BCAP29, C4orf17, CBARP, CCR8, CDKN2A, EYA4, FLRT2, G6PC1, HABP2, HEBP1, HIF1A, IL10RA, IL1R1, IREB2, KARS1, LCA5, LRP1, LRRC28, MTRES1, NDUFB10, NPFFR2, NUP43, PAX2, PTGES, RBMX2, RTCA, SIPA1, SLC34A3, SLC7A8, TBCB, TUBB8, ZKSCAN1, ZNF32, ZNF559

Column: NIHMS377161-supplement-3.pdf-650-ATP6V1F
Genes (36): ACD, AIFM2, APOBEC1, AVPR1A, B3GALT5, BCKDK, BECN1, BMERB1, CARD8, CDHR1, CLPTM1L, COG6, COL9A2, COPG2, CYP1A1, DUSP6, GALR1, HIVEP1, KCND2, ME2, MMP25, MTPAP, MYF6, NCAPD3, P2RX1, PROC, QDPR, RABL3, RRAD, SEC31B, SRSF6, SYNJ2BP, TMEM52B, TOMM7, UNKL, ZNF678

Column: NIHMS377161-supplement-3.pdf-651-HSD17B1
Genes (38): ACBD6, C12orf57, CACNG2, CACNG4, CETN1, CLCN1, DPP6, FAM234A, FBP1, FDX1, FEZ2, FOLR1, GNG12, H2BC5, IFNA6, IL2RB, IL36G, KCNQ1, KCTD1, LYPLAL1, MAGED4, MMP16, MMP20, NPY1R, OTX1, RABEPK, RASA2, RASIP1, REPS2, RLIM, SIRT5, SPN, TNNC1, TTI1, TYW3, XDH, ZMYM2, ZNF512B

Column: NIHMS377161-supplement-3.pdf-652-AIPL1
Genes (34): ACOT4, ATAD3B, CASP8, CAV2, CDC73, CLK2, COL12A1, CSNK1G2, CYTH3, EMB, EXO5, FAM171B, GPSM3, HPDL, IL17D, IL4, ITPRID2, KLF9, LRRC8D, MIEF2, MSX2, MT1X, PCOLCE, PHGDH, PHLDA2, PRPF18, PTTG1, PYY, SATB2, SFSWAP, SLC25A2, TLCD1, TMEM116, WSB2

Column: NIHMS377161-supplement-3.pdf-653-SLC14A1
Genes (36): ACTR5, CALCA, CEACAM6, CERS6, CLPS, COG5, COG7, COX17, CPE, CRAT, CRYBA4, CYP2C9, CYP2J2, GBF1, GLO1, GLRX, GNL3L, HERC1, HOXC9, IL1RAPL1, KRTAP5-9, MICU3, NSRP1, OPN1LW, PDE4B, POP1, PROCR, SGPP1, SOX18, SPACA3, SRSF2, STAMBP, SUSD3, TFPT, TMED4, YIPF4

Column: NIHMS377161-supplement-3.pdf-654-LRRC15
Genes (38): ASB16, ASB4, BMP15, C7orf33, C8B, CD8B, CHST11, CSRNP3, CYSLTR1, DACT1, DDX52, EPOR, GGN, IRF2BP2, KCNQ1, KIRREL1, KLF2, LRRC20, MBOAT2, NLRX1, NUCLEOLIN, PARVG, RBL1, SACM1L, SCARA3, SNAI1, SNX9, SPATA21, SPINK14, SSR1, STXBP2, SYVN1, TYW3, VKORC1L1, ZBTB40, ZBTB5, ZKSCAN4, ZNF185

Column: NIHMS377161-supplement-3.pdf-655-ABCF1
Genes (39): ADRA2A, BTBD2, CETP, DEDD2, ELK3, EMX1, FBXO15, FXR2, GLO1, ISL1, KIRREL1, LCAT, LCMT2, LSM11, LZTS1, MAGEB3, MFSD2A, NBPF3, NONO, OR2S2, OTOF, PMEPA1, PPP2CB, PPP4R3A, PRKX, PYGM, RPL8, S100A4, SEMA3B, SH2D3C, SLC7A5, SMAD4, TEKT3, TMEM42, TRAF3IP2, TRIM24, XRN2, ZNF285, ZNF497

Column: NIHMS377161-supplement-3.pdf-656-TREML2
Genes (34): ATF2, CARD11, CFL2, CLTA, CSTA, CTHRC1, CUTA, DIPK1B, FASTK, HDAC8, KCNJ16, KLC2, LAG3, LAMC3, LY6K, MAPK4, MBD3, MYO7A, NFATC2IP, NIPBL, NOD2, NR2F1, OXT, PDE4B, PSMC6, RIC8B, RPL21, SCG3, SDSL, SH3BGRL, SLC15A3, SPAG8, TIGD3, TPM4

Column: NIHMS377161-supplement-3.pdf-657-ANK1
Genes (37): CASP8, CCL8, CCND2, CDC7, CELSR2, CFDP1, CLSTN1, DLX5, DMBT1, EMCN, ERBB2, FHL3, FMOD, FNDC3A, GPI, HOXA9, HRC, KCNQ3, LCMT2, LRCH3, MFGE8, MPHOSPH8, MTHFR, NFKBIL1, NOL11, PRADC1, QTMAN, RAMP2, SEMA4G, SNRNP48, SP4, SRSF10, SRSF9, STON1, TACR2, TJP3, TRHR

Column: NIHMS377161-supplement-3.pdf-658-POMT1
Genes (38): ABT1, AGO1, AHCTF1, ATG7, B3GNT4, CASKIN2, CDH18, CERT1, CHFR, COLEC10, DDX3X, DPP8, FARSA, FHOD1, GCSAM, GLB1, GNAS, HDAC11, LCA5, MGMT, MRPL33, MSX1, MYD88, NDST4, NOP16, NUS1, PDIA2, PRODH2, PSMD12, RGS2, RNF170, SBSN, SERPINB1, SLC7A8, TBC1D10A, TMEM44, TPSAB1, TRMU

Column: NIHMS377161-supplement-3.pdf-659-NEK3
Genes (40): ACSBG1, ADCYAP1R1, AGO1, ARL10, BAG6, CAP1, CBX8, CELA3B, CHKA, CYP4F3, DMTF1, DNMT3L, EZH1, FAM8A1, FBXL16, HEXA, HSD17B12, HYAL2, IL1A, KRTAP13-1, LOC102724197, LSM1, LTBP1, MON1A, MSX2, NOX1, POLD3, RAD54B, RTN4, SERPINB8, SLC7A6OS, SLCO2B1, SNX20, SOS1, TINAG, TM7SF3, TNFRSF10C, TRIM15, WASHC5, ZPBP

Column: NIHMS377161-supplement-3.pdf-660-EPS8L1
Genes (37): ARPC5, BRD8, CELA1, CNDP1, CNIH1, DDIT4, DERL1, DNTT, EIF3D, FOXN4, GRK6, H2AC8, HAPLN2, HSPA2, ISOC2, KCNK12, KCNQ1, KIT, NRG2, PCDHB10, PDE3B, PDHA2, PIWIL1, PKIA, PROKR2, PSMC2, RPL37A, RSPH6A, SCP2D1, SLC41A2, STK3, SUSD6, THOC1, TMED2, XAF1, YY1AP1, ZNF211

Column: NIHMS377161-supplement-3.pdf-661-LRRC56
Genes (39): AFF2, BCS1L, BNC1, BPIFC, C1orf21, CCDC28A, CLEC2A, COG7, COPG2, CSH2, DDX27, EIF1B, FADS1, FAIM2, GNG7, HIGD2A, IL17A, JAG2, KCNIP4, MUCL1, NAGA, NOMO2, PHLDA1, PMF1, PTPRO, PTTG1, PXMP4, RAB26, RB1, RORA, RTL8C, RUSF1, SCARB1, SPAG1, STK4, SUMF2, THAP9, TMEM71, ZPBP

Column: NIHMS377161-supplement-3.pdf-662-CTDSPL
Genes (39): ACP1, ANKEF1, BUB1, CACNA1D, CAV1, CCDC185, CD63, CLCNKA, CLDN16, COPZ1, DEFA6, DGKE, DUSP15, EDN2, EFNB2, FBN2, FHL2, FRAT2, GNRHR, GYPB, KDELR2, KRT17, KRT74, MCF2L2, MYC, NPRL2, NXPE1, PCGF6, PPP2R5E, RIPOR3, RND1, SP6, SPMAP2, TMEM230, TOM1L1, TTLL11, USP2, UTP18, VHL

Column: NIHMS377161-supplement-3.pdf-663-OTOP3
Genes (37): ABHD16B, ACP6, ACSBG1, AR, ARL8A, BRCA2, CAMK2A, CASP6, CCS, DDX20, E2F3, EIF6, GNAI1, HAL, HPS5, HTRA4, IDH3G, ILF3, ITCH, ITPR2, KMO, MAZ, MN1, MOSMO, MTM1, NAPSA, NARS2, NDUFS1, NIPSNAP2, PSG4, REEP2, RHOXF1, SEC24C, SLC5A10, USP18, WDR37, ZSCAN4

Column: NIHMS377161-supplement-3.pdf-664-TRIM41
Genes (37): ALX4, AP2A2, C6orf15, CALB2, CGGBP1, CPLANE2, CTNNBIP1, DNPEP, EML2, FGFR4, GBP4, GINM1, GRK5, INO80C, KCNK12, MRO, NEMF, OLFM1, OTOF, PAGE2, PEMT, PLK3, PPA2, PRIM2, PTPRS, PTRH2, RAG2, RMI1, RNF19B, ROR1, SLC22A1, SSNA1, SUZ12, SYNE1, TNFRSF14, TRIM43, ZNF155

Column: NIHMS377161-supplement-3.pdf-665-DSP
Genes (38): ALDH3A1, ARHGAP15, BDNF, CAMK1G, CGRRF1, CNTN1, DMRTC1, ELN, FBXO3, IFNA5, INPP5J, MLXIP, MTIF3, NEURL1, NPVF, OR2L13, PHF20L1, PLAA, PPIF, PPM1B, PRB2, PSRC1, RBM3, REG3A, RING1, RUNX3, SH3YL1, SLC12A9, SLC44A5, TADA3, TMEM266, TMEM67, TRIM17, TRMT6, UBTF, VWF, ZNF345, ZNF84

Column: NIHMS377161-supplement-3.pdf-666-TDGF1
Genes (36): ARHGEF18, ATAD3C, BRCA1, C14orf39, CAPN9, CBLN2, CHRNG, DNM1L, DPF1, DPP3, DRG1, GLYCTK, HSPB1, KCNC1, KCNN2, NMB, NPAP1, PGBD4, PLD4, POU5F1, PPP1R16B, PRODH2, SART3, SCRN3, SETBP1, SLC22A4, SMPDL3A, SORBS3, SRSF3, TACSTD2, TOR3A, UAP1, UGDH, XRN2, ZNF324, ZNF540

Column: NIHMS377161-supplement-3.pdf-667-IL29
Genes (38): APOA2, APOC2, ATP8A1, BCAP31, BCCIP, C20orf144, CACNA1G, CCL21, CDC34, CDH8, CHKA, COX4I2, CYP20A1, DEXI, DLGAP5, DPP3, EWSR1, FSHB, FXR1, GALNT7, HSPB1, IGFBP1, IL12RB2, KRTAP22-1, LEAP2, MBL2, NFKBIB, OR1A2, PFKM, RBP1, RPRM, SEC31A, SHROOM3, SNX20, SNX4, TROAP, VTCN1, ZNF517

Column: NIHMS377161-supplement-3.pdf-668-UBE3A
Genes (38): ACADM, ANKRD40, ATP6V1E2, ATXN7, BTN1A1, CHIA, CHST12, CLCN2, CRABP2, EDEM2, FBXL14, FCGR2A, FCRLB, FXYD1, GALNT13, HINT2, HMGN4, KCNQ1, KRT16, LTK, MBTPS2, MED19, MGST3, MKRN2, OLAH, PUS7L, RARB, SERBP1, SLC61A1, SPATA31E1, SPINK7, TGM5, TPBG, TPT1, TRIO, VPS39, ZNF480, ZNHIT6
